Gene lists read by software from the paper's tables and supplementary files (Rummagene). Names were converted to human gene symbols, whatever the organism studied; row order is not kept.

Genes (2387): A1CF, AADAC, AASDH, ABAT, ABCA1, ABCA5, ABCB1, ABCB7, ABCB9, ABCC2, ABCC4, ABCC5, ABCD3, ABCG1, ABCG5, ABCG8, ABHD12B, ABHD14B, ABHD2, ABHD8, ABL2, ABLIM1, ABLIM3, ACAP1, ACBD4, ACCSL, ACE, ACE2, ACER3, ACKR5, ACMSD, ACOT12, ACOX1, ACP5, ACSL1, ACSL3, ACSL5, ACSS1, ACTA1, ACTC1, ACTG2, ACTL6B, ACVRL1, ADAM22, ADAMTS17, ADAMTS18, ADAMTS20, ADAMTS4, ADAMTS5, ADAMTS6, ADAMTSL5, ADCY7, ADD2, ADGRA2, ADGRD1, ADGRD2, ADGRG5, ADGRG6, ADGRG7, ADH1C, ADORA2A, ADRA2B, ADSS1, ADTRP, AEBP1, AFAP1, AFAP1L1, AFDN, AFF2, AFF4, AFG1L, AGAP3, AGMO, AGO2, AGO3, AGPAT3, AGRP, AGXT2, AHDC1, AHRR, AIPL1, AK1, AK4, AKAP11, AKAP13, AKAP9, ALDOB, ALDOC, ALPL, ALS2, AMHR2, AMIGO1, AMIGO3, AMMECR1, AMN, AMOTL2, AMPD3, ANAPC2, ANGPT4, ANK3, ANKFY1, ANKIB1, ANKLE1, ANKRD1, ANKRD13B, ANKRD2, ANKRD31, ANKRD39, ANKRD52, ANKRD61, ANKRD66, ANKRD9, ANLN, ANO3, ANO4, ANO5, ANO6, ANOS1, ANXA13, ANXA6, AOC3, AP3B2, APAF1, APBB1, APELA, APLNR, APOA4, APOB, APOLD1, APOOL, APPL1, AQP11, AQP12A, AQP4, AQP7, AQR, ARAP2, ARAP3, AREL1, ARFGEF2, ARFGEF3, ARHGAP18, ARHGAP30, ARHGAP42, ARHGAP44, ARHGAP5, ARHGDIG, ARHGEF10, ARHGEF17, ARHGEF38, ARHGEF5, ARHGEF7, ARID5A, ARL10, ARL11, ARL14, ARNT2, ARR3, ARRDC2, ARSI, ARTN, ASAH2, ASAP1, ASAP2, ASCL1, ASCL2, ASIC1, ASPA, ASPH, ASPHD2, ASTN2, ASXL2, ATAD2B, ATAD5, ATCAY, ATF2, ATF7, ATG2B, ATL1, ATMIN, ATOH8, ATP10B, ATP11A, ATP11C, ATP13A3, ATP13A4, ATP2B1, ATP5IF1, ATP7A, ATP7B, ATP8A1, ATP8B1, ATP8B4, ATP9A, ATP9B, ATPSCKMT, ATR, ATRAID, ATRX, ATXN1, ATXN1L, ATXN3L, ATXN7, B3GALT5, B3GNT3, B3GNT5, B4GALT5, B4GALT7, BACH1, BACH2, BAG2, BAIAP2L1, BAZ2B, BBX, BCAN, BCAS1, BCAT1, BCHE, BCL11B, BCL2L14, BCL7A, BDP1, BEND2, BEND4, BHLHE22, BHMT, BICRAL, BIN2, BLTP1, BMF, BMP3, BMP4, BMP6, BMPR1A, BMX, BOLA3, BOLL, BORCS6, BPIFB3, BRAF, BRCA1, BRD2, BRF1, BRSK1, BRWD3, BST1, BTAF1, BTBD19, BTBD7, BTBD8, BTBD9, BTC, BTNL2, C14orf132, C1QL1, C1QTNF5, C1orf216, C22orf39, C2CD4A, C4orf50, C5orf22, C6orf132, C7orf57, CA6, CA7, CACNA1E, CACNA2D2, CACNB4, CACNG1, CACNG3, CACNG7, CADM3, CALB2, CAMK2D, CAMK2N1, CAMK2N2, CAMSAP2, CAPN7, CAPN8, CAPN9, CARD19, CARF, CARTPT, CASP10, CASP7, CASP8AP2, CASQ2, CASR, CASTOR1, CASZ1, CAT, CAVIN1, CAVIN4, CBARP, CBLB, CBX6, CBX7, CBY1, CCBE1, CCDC102A, CCDC142, CCDC18, CCDC181, CCDC186, CCDC28B, CCDC50, CCDC71, CCDC85C, CCDC88C, CCDC92B, CCK, CCL17, CCL19, CCL4, CCM2L, CCN4, CCN5, CCNJ, CCNJL, CCNQ, CCNT2, CCP110, CCR10, CCS, CCSAP, CCSER2, CD109, CD164L2, CD1B, CD1C, CD226, CD34, CD40, CD5, CD6, CD72, CD79B, CD81, CD8B2, CDC14A, CDC25B, CDC42BPB, CDC42EP1, CDC6, CDCP1, CDCP2, CDH17, CDH22, CDH23, CDH6, CDHR1, CDHR4, CDK13, CDK19, CDKL2, CDKL5, CDKN2A, CDKN2B, CDON, CDR2, CDS1, CDT1, CDYL2, CEBPB, CEBPD, CELF3, CELSR2, CEMIP, CENPE, CEP128, CEP131, CEP170B, CEP350, CEP68, CEP85L, CERCAM, CERT1, CFAP58, CFAP70, CFD, CHAC1, CHAD, CHCHD10, CHD9, CHDH, CHEK1, CHKA, CHMP4C, CHORDC1, CHRD, CHRM4, CHRNA10, CHRNB2, CHST1, CHST2, CHST3, CIC, CIDEA, CIITA, CILK1, CILP, CIPC, CIT, CITED2, CKS2, CLCA1, CLCN1, CLCN2, CLCN3, CLCN4, CLDN11, CLDN19, CLDN5, CLEC16A, CLEC17A, CLEC5A, CLIC2, CLIC5, CLMN, CLOCK, CLRN3, CLSTN2, CLTRN, CLVS2, CMTM4, CMTM6, CMTM8, CMTR1, CMTR2, CNDP1, CNN1, CNN2, CNOT12, CNOT6, CNTF, CNTFR, CNTN2, CNTNAP1, COBL, COG3, COL14A1, COL15A1, COL16A1, COL17A1, COL18A1, COL1A1, COL1A2, COL20A1, COL26A1, COL2A1, COL9A1, COMMD3, COMMD6, CORO2A, CORO2B, CORO6, CP, CPA2, CPA5, CPEB3, CPEB4, CPLX2, CPN1, CPN2, CPO, CPT1A, CPXM1, CRABP2, CRACD, CRACR2B, CRAMP1, CRAT, CRB2, CRBN, CREB3L2, CREB3L3, CREB5, CREBRF, CRELD1, CRH, CRIP2, CRLF1, CROT, CRTAC1, CRTC1, CRYAB, CRYBA1, CSF1, CSF3, CSF3R, CSNK2B, CSPG5, CSRP1, CTSK, CTXN1, CUBN, CUL4B, CXADR, CXCR5, CYB561D2, CYBA, CYBRD1, CYFIP2, CYLD, CYP26B1, CYP2C18, CYP2D6, CYP2U1, CYP3A4, CYP3A5, CYP4A22, CYP7B1, DAAM2, DAB1, DACT1, DAG1, DAO, DAPK1, DAPK2, DAPK3, DBN1, DBNDD1, DCAF10, DCAF11, DCAF15, DCBLD1, DCLRE1B, DCP1A, DCP2, DCPH1, DCPS, DCTN2, DCUN1D3, DDC, DDI1, DDIT4, DDO, DDR2, DDX60, DEGS2, DENND11, DENND1B, DENND3, DENND4A, DENND4C, DENND5A, DENND5B, DEPDC1, DES, DGCR8, DGKD, DGKE, DGKH, DGKQ, DHH, DHRS11, DHRS7C, DHX29, DIAPH2, DIAPH3, DICER1, DIDO1, DIP2A, DIP2B, DIP2C, DIPK1B, DIRAS1, DISC1, DLG5, DLX6, DMTN, DMXL1, DNAAF19, DNAH1, DNAH12, DNAH3, DNAI1, DNAI2, DNAJB2, DNAJB5, DNAJC13, DNAJC5, DNER, DOC2B, DOCK3, DOCK4, DOCK5, DOCK9, DOK3, DOK4, DOK6, DOP1B, DOT1L, DPEP1, DPF3, DPP4, DPY19L3, DPY19L4, DPYD, DPYSL3, DPYSL4, DPYSL5, DRAXIN, DRC2, DRC5, DSC1, DSEL, DSG2, DSP, DST, DTX1, DUSP1, DUSP14, DUSP21, DUSP26, DYNC1I2, DYRK2, DYSF, E2F3, EBF4, ECE2, ECRG4, ECSIT, EDEM3, EDIL3, EEA1, EEF1A2, EEF2K, EEIG1, EFHD2, EGFR, EGLN3, EGR2, EHD2, EHD4, EHF, EHHADH, EIF1, EIF4B, EIF4EBP2, EIF4EBP3, ELK4, ELL2, ELMOD2, ELN, EMID1, EML3, EML4, EML5, EML6, ENDOU, ENG, ENHO, ENPEP, ENPP3, ENPP7, ENTPD5, EPB41L3, EPB41L4B, EPHA1, EPHA8, EPHB1, EPHB3, EPHX1, EPHX4, EPN2, EPS15L1, EPS8, ERBIN, ERC1, ERCC6, ERI3, ERMP1, ERO1B, ESR1, ESRP2, ESRRG, ESYT1, ESYT2, ETNK1, EVA1B, EVA1C, EXOC3L4, EXTL1, EZR, F10, F11, F2RL1, F2RL3, F5, FAAP100, FABP2, FADD, FAHD2A, FAM107A, FAM110C, FAM110D, FAM117B, FAM131A, FAM13B, FAM167B, FAM169A, FAM174C, FAM181B, FAM199X, FAM20A, FAM219A, FAM222A, FAM241A, FAM43A, FAM91A1, FAR2, FAT1, FAXC, FBF1, FBLN7, FBXL18, FBXL4, FBXL5, FBXO15, FBXO30, FBXO39, FBXO46, FBXO8, FCER1G, FEM1C, FER, FER1L6, FETUB, FEZ1, FGD4, FGD6, FGF1, FGF11, FGFR1, FHIP2A, FIBIN, FIGN, FJX1, FKBP10, FKBP14, FKBP5, FLOT1, FLRT3, FLVCR1, FMN1, FMNL3, FMOD, FMR1, FNDC10, FNDC7, FNIP2, FOLH1, FOS, FOSL2, FOXC1, FOXC2, FOXD3, FOXF1, FOXF2, FOXI2, FOXN2, FOXN3, FREM1, FRK, FRMD1, FRMD4B, FRMD6, FRS2, FRYL, FSD1L, FSTL3, FSTL5, FTO, FUT6, FUT9, FXYD6, FYB1, FYB2, FYCO1, FZD2, FZD7, G2E3, G6PC2, G6PC3, GAB2, GABRB2, GAD1, GADD45A, GADD45B, GALC, GALNT10, GALNT7, GALNT9, GAN, GANC, GAP43, GAREM1, GARRE1, GAS1, GAS2L1, GAS2L3, GAS6, GAS7, GCAT, GCC2, GCDH, GCH1, GCK, GCNT3, GDA, GDAP1L1, GDF11, GDF15, GDF2, GDF6, GDPD1, GDPD2, GDPD4, GEN1, GFI1B, GFOD1, GFPT1, GFRA1, GFRA2, GFRA3, GGH, GHDC, GIPC2, GJA3, GJA4, GJA5, GJB2, GJB6, GK, GLB1L, GLDC, GLI1, GLI3, GLIS2, GLS2, GLYATL3, GMFB, GMPR2, GNA13, GNAQ, GNAT3, GNB4, GNE, GNG2, GOLGA1, GOLGA7B, GOLM1, GPAM, GPAT2, GPATCH2L, GPATCH3, GPATCH4, GPC1, GPC5, GPCPD1, GPD2, GPR153, GPR155, GPR157, GPR162, GPR180, GPR27, GPR39, GPR63, GPR85, GPRIN3, GPT2, GPX1, GPX3, GRAMD4, GRAPL, GRB10, GRIN2A, GRIN2C, GRIPAP1, GRM2, GRP, GSC, GSTA3, GTF3C4, GUCA2B, GUCD1, GUCY2C, GYPC, H6PD, HAL, HAND1, HAND2, HAPLN3, HAUS3, HAX1, HBA1, HCFC2, HCN2, HCN3, HDAC10, HDAC4, HDHD5, HEATR5A, HECA, HECTD2, HECTD4, HECW2, HEG1, HELB, HELT, HELZ, HELZ2, HEPACAM, HEPH, HES1, HESX1, HEXIM1, HEY1, HEYL, HHEX, HHLA2, HIC2, HINT3, HIP1, HIPK1, HIVEP2, HKDC1, HLX, HMBOX1, HMCN1, HMGA2, HMGCS1, HNF4A, HNF4G, HNRNPA1, HOOK1, HOOK3, HOXA1, HOXA10, HOXA2, HOXA4, HOXA9, HOXB3, HOXC5, HOXC6, HOXC9, HOXD8, HOXD9, HPCAL4, HPGD, HPGDS, HPS3, HS3ST2, HSD17B1, HSF2BP, HSPB1, HSPB2, HSPB8, HSPB9, HSPG2, HTATIP2, HTATSF1, HTR1B, HTRA1, HTT, HYAL2, IAPP, ICE1, ID1, ID4, IDE, IER5, IER5L, IFFO2, IFI30, IFI6, IFITM3, IFITM5, IFNGR1, IFNLR1, IGF1R, IGFBP1, IGFBP2, IGFBP4, IGFBP5, IGFBP7, IGFN1, IGSF11, IGSF21, IGSF5, IGSF9B, IKZF2, IL11, IL17RD, IL1B, IL1R1, IL22RA1, IL34, IL6R, ILDR1, ILK, IMP3, IMPG2, INA, INAFM2, INHBC, INKA2, INO80C, INO80D, INO80E, INPP1, INPP4A, INPP4B, INPP5F, INSC, IPCEF1, IPMK, IQCE, IQCH, IQCM, IQGAP2, IQSEC1, IRF5, IRX6, ISL1, ISL2, ISLR, ISLR2, ISOC2, ISYNA1, ITCH, ITGA11, ITGA2, ITGA6, ITGA7, ITGAD, ITGAV, ITGB3, ITGB6, ITGB7, ITGB8, ITPK1, ITPKA, ITPR2, ITSN1, JADE3, JAK2, JAK3, JHY, JMY, JPH1, JPH3, JUND, KANK3, KAT6A, KATNIP, KAZALD1, KBTBD11, KBTBD3, KBTBD8, KCNB2, KCNC4, KCNE3, KCNH2, KCNH4, KCNJ16, KCNK13, KCNK4, KCNK5, KCNMB4, KCNN1, KCNQ4, KCNQ5, KCNT2, KCTD12, KCTD21, KDM1B, KDM6A, KDM7A, KIAA0513, KIAA0753, KIAA0825, KIAA1328, KIAA1614, KIAA1755, KIAA1958, KIF11, KIF12, KIF13B, KIF14, KIF16B, KIF1A, KIF1B, KIF21A, KIF27, KIF3A, KIF5A, KIFBP, KIRREL1, KIRREL3, KITLG, KLB, KLF12, KLF13, KLF15, KLF2, KLF7, KLHDC7A, KLHDC8A, KLHDC8B, KLHL11, KMT2C, KMT5C, KPNA1, KPNA5, KRAS, KRT18, KRT40, KSR1, KY, L3HYPDH, L3MBTL1, LAMA3, LAMB1, LAMB2, LAMB3, LAMTOR2, LANCL3, LARP4B, LATS1, LBR, LCK, LCOR, LCORL, LCT, LEAP2, LETM1, LFNG, LGI3, LGR4, LGR5, LHFPL2, LHFPL4, LHFPL5, LHFPL6, LIFR, LIMK1, LIN54, LINGO1, LIPI, LMBRD2, LMLN, LMNA, LMO1, LMO7, LMOD1, LNPEP, LONRF2, LOXL1, LOXL3, LOXL4, LPGAT1, LPP, LRBA, LRCH2, LRFN1, LRFN3, LRMDA, LRP1, LRP2, LRP6, LRRC15, LRRC18, LRRC19, LRRC20, LRRC39, LRRC49, LRRC58, LRRC61, LRRC66, LRRC75B, LRRC8B, LRRN2, LTBP2, LY75, LYPD6, LZTS1, LZTS2, LZTS3, MAB21L1, MAB21L2, MAB21L4, MACC1, MACROD2, MADCAM1, MADD, MAEL, MAFF, MALRD1, MAN1A1, MAN1A2, MAN1C1, MAN2A1, MAN2A2, MANEA, MAOA, MAOB, MAP2, MAP2K6, MAP3K1, MAP3K12, MAP3K13, MAP3K15, MAP3K21, MAP3K9, MAP4K3, MAP7D1, MAP7D2, MAP9, MAPK15, MAPK4, MAPK8IP2, MAPK9, MARCKSL1, MARF1, MAST1, MBD4, MBLAC1, MBOAT2, MBTPS2, MCAM, MCF2, MCTP2, MCU, MDFI, MDM2, MDM4, MED11, MED13L, MED15, MEF2A, MEF2C, MEIS1, MEIS2, MELTF, MEP1B, MEPCE, MET, METRN, METTL3, MFAP2, MFGE8, MFN2, MFSD8, MGA, MGAM, MGARP, MGAT1, MGAT4A, MGAT4D, MGAT5, MIB1, MICAL2, MICAL3, MICALL1, MICU2, MIDEAS, MIGA1, MIGA2, MIOS, MIOX, MLLT11, MLN, MLXIP, MMD2, MME, MMP11, MMP9, MN1, MOB1B, MOB3B, MOCOS, MOCS1, MOGAT2, MOGS, MOK, MORN5, MOSMO, MPV17, MPV17L2, MPZL1, MRC2, MRI1, MRPL4, MRPS28, MSC, MSMB, MST1, MSX1, MTCL2, MTCL3, MTF1, MTMR12, MTSS2, MTTP, MUC13, MUC6, MUSTN1, MUTYH, MXRA7, MYBL1, MYBPHL, MYCL, MYH15, MYL6, MYL9, MYNN, MYO1E, MYO1G, MYO5A, MYO5C, MYO6, MYO7B, MYOC, MYOM2, MYOM3, MYRF, MYSM1, MYT1, MYZAP, NAA25, NAALADL2, NAB2, NABP2, NACAD, NADK2, NAGK, NAGLU, NANOS1, NAPEPLD, NAV2, NAV3, NBEAL1, NBL1, NBR1, NCAM2, NCAN, NCAPG2, NCOA2, NCOA3, NCS1, NDFIP2, NDP, NDRG4, NDUFAB1, NECTIN4, NEDD9, NEFH, NEFM, NEUROD6, NEXMIF, NF1, NFAT5, NFATC2, NFATC3, NFIX, NFKB2, NFKBIA, NFX1, NFXL1, NGB, NGF, NHERF2, NHLRC2, NHS, NHSL1, NHSL2, NIF3L1, NIPAL2, NKAIN1, NKAIN4, NKTR, NKX2-3, NKX3-2, NKX6-1, NLGN2, NLGN3, NLRC5, NMB, NMNAT3, NMU, NMUR1, NNT, NOBOX, NOG, NOP53, NOS3, NPFF, NPPC, NPR2, NPR3, NPTXR, NPW, NR1D2, NR2F1, NR4A1, NR5A2, NR6A1, NRAP, NRCAM, NRIP1, NRN1, NSG2, NSUN7, NT5DC2, NTM, NTMT2, NTN1, NTN3, NTN4, NTNG2, NTSR1, NUDCD1, NUDT8, NUFIP2, NUP210, NWD2, NXPE3, NXPH4, OBSL1, OGFR, OGFRL1, OLFM1, OLFM2, OLFML2A, OLFML2B, OLFML3, ONECUT2, OPCML, OSBPL1A, OSBPL3, OSBPL6, OSBPL8, OSR1, OTOP2, OTOP3, OVOL1, OXTR, P2RX6, P2RY6, P3H1, P3H2, P3H4, P4HA3, P4HTM, PABPN1, PACSIN2, PAG1, PAK3, PALD1, PALM, PALMD, PAN3, PANK3, PAPLN, PAPPA, PAPSS2, PAQR3, PARD6B, PARP11, PARP14, PARVA, PATJ, PBDC1, PBXIP1, PCDH12, PCGF3, PCGF5, PCK1, PCLO, PCOLCE, PCP4, PCP4L1, PCSK1, PCSK5, PCYOX1L, PDCD6IP, PDE1B, PDE1C, PDE3A, PDE4C, PDE4DIP, PDE6G, PDE7B, PDF, PDIA2, PDIK1L, PDLIM7, PDP2, PDRG1, PDXDC1, PDXK, PDZD7, PDZK1, PEA15, PEAK1, PEAR1, PEBP4, PENK, PEPD, PER2, PER3, PERM1, PEX11B, PEX5L, PFKFB4, PFKM, PGAP1, PGAP6, PGC, PGCKA1, PGF, PGM2L1, PHC2, PHC3, PHEX, PHF6, PHIP, PHLDA3, PHLDB1, PHLPP2, PHOX2B, PHYHIP, PI15, PI4K2B, PIAS1, PIGBOS1, PIGO, PIH1D2, PIK3C2A, PIK3C2B, PIK3CA, PIK3CG, PIKFYVE, PIMREG, PIP5K1B, PIRT, PITHD1, PITPNM2, PITPNM3, PJA1, PKN2, PLA2G15, PLA2G2E, PLA2G4B, PLA2G4F, PLAG1, PLAGL2, PLCB1, PLCB2, PLCD3, PLCG2, PLCH2, PLCXD2, PLCXD3, PLD1, PLEK2, PLEKHA5, PLEKHA7, PLEKHA8, PLEKHB1, PLEKHG1, PLEKHH1, PLEKHM3, PLEKHS1, PLGLB1, PLP1, PLPPR1, PLPPR3, PLPPR4, PLS1, PLVAP, PLXNA4, PLXNB2, PMCH, PMEL, PNKP, PNPLA2, PNPLA8, POFUT4, POLE4, POLQ, POLR3A, POLR3K, POU6F1, PPARA, PPARGC1A, PPDPF, PPEF2, PPIC, PPL, PPM1E, PPM1F, PPM1H, PPM1L, PPP1R14D, PPP1R16B, PPP1R1A, PPP1R26, PPP1R37, PPP1R3D, PPP1R9B, PRAM1, PRDM10, PRDM11, PRDM15, PRDM2, PRDM8, PREB, PRELP, PREPL, PREX1, PREX2, PRKAA1, PRKAR2A, PRKCE, PRKG2, PRKX, PRLR, PRMT8, PRNP, PROCR, PRODH, PROX1, PRP4K, PRPH, PRR14L, PRR7, PRRC2B, PRRX2, PRUNE2, PSEN1, PTAR1, PTBP3, PTCH1, PTCH2, PTCRA, PTGDR, PTGDS, PTGER2, PTGER4, PTGES, PTGFRN, PTGS1, PTK7, PTMA, PTPN1, PTPN11, PTPN14, PTPN20, PTPN21, PTPN3, PTPN9, PTPRB, PTPRD, PTPRE, PTPRJ, PTPRN2, PTPRR, PTTG1IP, PYGB, PYURF, QSER1, RAB11FIP2, RAB11FIP4, RAB15, RAB19, RAB22A, RAB34, RAB36, RAB3C, RAB40B, RAB7B, RAD9A, RADX, RAI14, RAI2, RALGPS1, RAMP1, RAMP2, RAP2A, RAP2C, RAPH1, RARG, RARRES1, RARRES2, RASA4B, RASAL1, RASAL2, RASEF, RASGEF1C, RASGRF2, RASGRP1, RASIP1, RASL11A, RASSF1, RASSF6, RAX, RBM15, RBM33, RBM38, RBM47, RBM8A, RBP1, RBP2, RBP5, RBPJ, RBPMS2, RC3H1, RC3H2, RCBTB2, RCOR1, RDH5, REEP2, REEP6, REG4, RELA, REM1, RERG, RETREG1, REV3L, RFC5, RFK, RFX3, RFX6, RFX7, RGS11, RGS14, RGS19, RGS20, RGS9, RHBDL3, RHOB, RHOBTB3, RHOC, RHOJ, RHOQ, RHPN1, RHPN2, RICTOR, RIMBP2, RIMS3, RIPK4, RIPOR1, RLIG1, RLN3, RMDN2, RND2, RNF122, RNF138, RNF144A, RNF144B, RNF151, RNF157, RNF169, RNF170, RNF180, RNF217, RNF24, RNLS, RO60, ROBO4, RORA, RORC, ROS1, RPAP1, RPE65, RPLP0, RPS19, RPS28, RPS6KA3, RPS6KA6, RPS6KB1, RREB1, RRP8, RRP9, RRS1, RSPO3, RTN2, RTN4RL2, RUFY2, RUNDC3A, RUNX1, RUSC1, RUSC2, RUVBL2, RYR3, S100A1, S100A11, S100A13, S100A14, S100A16, S100B, SACK1B, SACK1F, SACS, SAMD12, SAMD14, SAMD7, SAMD8, SAMD9L, SAP30L, SASH1, SATB2, SBF2, SBK1, SCARA5, SCARF2, SCLT1, SCN1B, SCN2A, SCN4A, SCN4B, SCN8A, SCNN1B, SCO2, SCUBE1, SCYL2, SDK2, SDR16C5, SDSL, SEC22C, SECISBP2, SECISBP2L, SEL1L, SELENOM, SEMA3F, SEMA3G, SEMA4C, SEMA5A, SEMA5B, SEMA6B, SEMA6C, SEMA6D, SEPTIN2, SERAC1, SERPINB1, SERPINB5, SESN2, SESN3, SETD7, SEZ6, SEZ6L, SFMBT2, SFRP5, SFT2D2, SFT2D3, SFXN3, SGCA, SGCD, SGCE, SGPP1, SGSH, SH2D4A, SH2D5, SH2D7, SH3BGRL2, SH3BP2, SH3PXD2A, SH3RF1, SHC2, SHE, SHISA2, SHISA4, SHISAL1, SHKBP1, SHROOM4, SI, SIAH3, SIGMAR1, SIPA1L2, SIRT5, SIVA1, SIX4, SKI, SKIL, SKOR1, SLA2, SLC10A2, SLC13A1, SLC13A2, SLC15A1, SLC16A10, SLC16A13, SLC16A5, SLC16A6, SLC16A7, SLC18A3, SLC1A1, SLC1A7, SLC22A15, SLC22A3, SLC22A31, SLC22A4, SLC22A5, SLC23A2, SLC24A4, SLC25A16, SLC25A37, SLC25A48, SLC26A2, SLC26A3, SLC27A3, SLC29A1, SLC29A4, SLC2A1, SLC2A13, SLC2A5, SLC2A9, SLC30A1, SLC30A10, SLC30A7, SLC30A8, SLC31A1, SLC34A2, SLC35A3, SLC35E4, SLC35F5, SLC35G1, SLC36A4, SLC37A1, SLC38A1, SLC38A6, SLC38A8, SLC38A9, SLC39A10, SLC39A6, SLC3A1, SLC43A3, SLC44A1, SLC44A5, SLC45A4, SLC4A10, SLC4A4, SLC4A7, SLC5A1, SLC5A11, SLC5A12, SLC60A2, SLC67A2, SLC6A19, SLC6A4, SLC6A6, SLC7A11, SLC7A2, SLC7A9, SLC9A2, SLC9A3, SLC9A4, SLCO2A1, SLCO4A1, SLF2, SLIT1, SLITRK6, SLK, SLN, SMAD9, SMIM10L1, SMIM14, SMIM3, SMIM5, SMO, SMPD1, SMPD3, SMTN, SMURF1, SMURF2, SNAI1, SNCA, SNCAIP, SNCB, SNCG, SNTA1, SNTB2, SNX13, SNX22, SNX29, SOAT1, SOBP, SOCS3, SOD3, SORCS2, SOX10, SOX17, SOX18, SOX6, SOX7, SP4, SP5, SPAG1, SPARC, SPATA13, SPATA2, SPATA6, SPC24, SPECC1L, SPEF2, SPEG, SPOCK2, SPOPL, SPPL2C, SPRED2, SPRY3, SPTBN5, SPTLC3, SRA1, SRD5A1, SREK1, SRMS, SRPX2, ST18, ST3GAL2, ST3GAL3, ST3GAL5, ST6GALNAC3, ST6GALNAC4, ST6GALNAC6, ST8SIA4, STAG2, STAM, STARD10, STARD13, STEAP1, STEAP2, STK38L, STON2, STOX2, STRA8, STRN, STS, STX11, STX3, STXBP6, STYK1, SUGP2, SULT1C3, SUPT7L, SUSD2, SUSD6, SV2A, SV2B, SV2C, SYDE1, SYNC, SYNDIG1, SYNE3, SYNJ1, SYNPO, SYNRG, SYPL2, SYT10, SYT14, SYT16, SYT17, SYT4, SYT9, SYTL5, TAB3, TAC1, TAF6, TAFA3, TAGLN, TAL1, TAMALIN, TANC1, TANC2, TBC1D14, TBC1D24, TBC1D2B, TBC1D30, TBC1D32, TBC1D5, TBCEL, TBX20, TBX21, TBXA2R, TC2N, TCF15, TCF21, TCF7L1, TDRD12, TDRKH, TEAD1, TENM1, TENT5C, TENT5D, TESK1, TESK2, TESPA1, TET1, TET2, TFEC, TGFB1, TGFB2, TGFB3, TGFBRAP1, TGM2, THEMIS, THOC2, THPO, THSD4, THY1, TIE1, TIMELESS, TIMP2, TINAG, TINAGL1, TJP1, TLCD1, TLCD2, TLCD5, TLE2, TLL2, TLR3, TM4SF1, TM4SF4, TMC5, TMC7, TMCC3, TMEM100, TMEM106B, TMEM107, TMEM119, TMEM121, TMEM125, TMEM132A, TMEM132E, TMEM150A, TMEM158, TMEM161B, TMEM164, TMEM168, TMEM200B, TMEM201, TMEM245, TMEM252, TMEM255B, TMEM268, TMEM35A, TMEM35B, TMEM37, TMEM41B, TMEM59L, TMEM61, TMEM62, TMEM63C, TMEM67, TMEM71, TMEM86A, TMEM8B, TMOD3, TMPPE, TMPRSS15, TMPRSS2, TMPRSS7, TMT1A, TMTC3, TMTC4, TNC, TNFAIP6, TNFRSF13C, TNFRSF14, TNFRSF25, TNKS2, TNPO1, TNRC6A, TNRC6B, TNS2, TNS3, TOR4A, TOX, TPBGL, TPCN2, TPP1, TPP2, TPPP, TPPP3, TRABD2A, TRABD2B, TRADD, TRAF3, TRAF6, TRAK1, TRAK2, TRANK1, TRAPPC10, TRAPPC9, TRIM2, TRIM25, TRIM36, TRIM55, TRIM71, TRIM9, TRIP11, TRIQK, TRMT11, TRPM1, TRPM2, TRPM5, TRPM6, TRPM8, TRPS1, TRPT1, TRPV3, TSC22D4, TSFM, TSPAN9, TSTD2, TTBK1, TTBK2, TTC13, TTC3, TTC39B, TTC39C, TTC7A, TTC9, TTPA, TTYH2, TTYH3, TUBA4A, TUBA4B, TUBAL3, TUBB2A, TUBB2B, TUBB3, TUFT1, TUT4, TUT7, TXNIP, TXNRD1, UACA, UBAP1, UBASH3B, UBE2E2, UBE2M, UBN2, UBR1, UBR2, UBTD1, UBXN7, UFC1, UGCG, UGDH, UGT1A1, UGT2A3, UGT8, ULK1, UNC13B, UNC13D, UNC5A, UNC5D, UPP1, USF3, USH1C, USHBP1, USP12, USP24, USP32, USP38, USP40, USP43, USP44, USP53, UTP4, UTRN, UTS2R, VAMP2, VANGL1, VASH1, VASN, VAT1, VCPIP1, VEGFC, VIP, VIPR1, VIT, VPS13A, VPS13C, VPS13D, VPS37B, VPS37D, VPS9D1, VSTM2B, VSTM2L, VWCE, WARS2, WAS, WASF1, WASHC4, WBP1, WDFY3, WDR11, WDR54, WDR55, WDR7, WDR74, WDR76, WEE2, WIF1, WIPF3, WNK2, WNT1, WNT2B, WNT4, WNT6, WWC2, WWP1, XDH, XIRP1, XKR5, XKR9, XPNPEP2, XPO4, XRN1, XYLT1, YBX3, YDJC, YES1, YPEL1, ZBED4, ZBTB20, ZBTB21, ZBTB34, ZBTB41, ZBTB43, ZBTB44, ZBTB47, ZBTB5, ZC2HC1A, ZC2HC1C, ZC3H12B, ZC3H12D, ZC3H7B, ZC4H2, ZCCHC14, ZCCHC24, ZDBF2, ZDHHC15, ZDHHC7, ZDHHC8, ZFAND4, ZFC3H1, ZFP2, ZFYVE16, ZFYVE26, ZHX1, ZMAT3, ZMYND8, ZNF106, ZNF236, ZNF282, ZNF292, ZNF366, ZNF367, ZNF385A, ZNF385C, ZNF407, ZNF467, ZNF503, ZNF507, ZNF512, ZNF518A, ZNF536, ZNF618, ZNF644, ZNF654, ZNF703, ZNF804A, ZNF827, ZNF853, ZNRF1, ZP4, ZPLD1, ZRANB3, ZZEF1
Column: mmc6.xlsx-SD_vs_SY0_45-Unnamed_7
Caption: Multimedia component 6

Paper: PMC9136271 (part 2 of 3)
